Paper: PMC9074275
Source: Rummagene, which extracts columns of genes from supplementary tables. Genes are given as human symbols even where the study used another organism, and not in the table's order.

Column: 12935_2022_2591_MOESM1_ESM.xlsx-Sheet1-Gene_names
Caption: specific integrins. Mass spectrometry analyses indicated that Tspan7 was likely to interact with integrin β**1**  Additional file 1: Identification of Tspan7-interacting proteins by mass spectrometry
Genes (855): NQO1 PHB2 KNL1 LLGL1 ZYX ABLIM3 MKI67 TBC1D4 SLC16A1 ERLIN1 S100A2 DDX18 TSLIG3B RPL36 OLA1 PCMT1 VAMP2 PSME2 USP3 MDK L2HGDH UBE2E2 CEP192 FHL2 RAB18 OTUB1 LBR MYH9 PFKFB3 LARP7 AMY1A THOC1 MAP4 SAFB MAGOHB NUF2 COMMD4 PSMD14 ZNF185 CBX3 RPL35 PYCR1 SRP54 PDIA3 KRT1 EAF2 SERPINA12 KRT77 MRPL45 COPA CFAP69 TK1 RRAGB SCFD1 ELOVL1 TRIM33 HLA-A PDLIM4 MAP2K3 IDH1 DDX54 RANBP1 ZNF333 APOC3 LCLAT1 UBA2 WDR18 ARHGEF1 POLR2A TRIM26 EIF4G1 HARS2 SCRN1 SNRPE SLC25A3 MSH2 SRI DDX5 CASP14 U2AF1 PDXK B2M TFG RPL24 ALCAM SNRPG SNRPD1 PABPN1 NAP1L4 PPP5C APMAP PARK7 PLAA IQGAP1 SF3B2 CANX OSBPL9 PRAF2 PSMD1 NME4 TAGLN2 NUBP2 FBL CTBP1 NUP62 HYOU1 MYL6 CMSS1 CKAP5 TSN IMP4 BLM KIF23 RPL35A NIPSNAP2 STAU1 CD63 CAPZA1 UBA3 DNAJB6 HK2 RAB35 ADD1 RAD23B MICA TCF20 RPS15 RPL12 DHX36 RPS9 HSD17B4 AURKB HECW2 COXFA4 FASTKD4 YWHAE MT-CO1 PITPNB PSMD4 ALDH7A1 PARVA ABT1 RIC8A PCBP1 CDKAL1 NUP85 ARF3 CAPZA2 C4B DLG5 LAMTOR1 SLMAP UBE2D3 CHTF18 UQCRC2 MSH6 MYH14 CSDE1 RPL38 VASP GARS1 APRT ROCK1 FAU TWF2 PES1 TBCB SNRPD3 SERPINB12 DDX3X YBX1 NACA PPP1CB LAMB1 RAD50 ASAH1 ACTB MYO1E RBM12B SNRPA1 WNK2 PABPC4 SFXN1 SRP14 ATP5F1B CHD2 SRSF6 IRS4 ARL6IP4 PRPS1 SYNCRIP CFL2 HEATR1 CDC123 LSR DPY19L1 RPL13A MUC4 DHCR7 CSTB RDH11 UGT1A4 SHKBP1 JAK1 SLF2 RHCE APOE NOP9 SMARCA4 TTN RPS19 COL4A2 SIPA1L1 PSMA4 HM13 MYBBP1A CRKL GAPDH CYRIB PARD3 TGM3 MAIP1 BSG ETF1 PSMD12 DAD1 DDX27 CARHSP1 PSMF1 NOP14 ARL2 PXN TOP2B ACTN1 STMN1 GFPT1 IFI16 ALDH6A1 POLD3 POF1B MAOA ELAVL4 TNIK COL11A2 MRPS9 MKRN2 KRT34 HBB HNRNPR VDAC3 PLXNB2 EFCAB14 RIF1 SNRPN CENPE FERMT2 SLC9A6 VRK1 NDRG1 SEC31A DSP RPS25 IQGAP3 GSDMD PTS MDH2 SCARB2 SNAP23 COPB1 KIF13B HNRNPD ACTN4 KMO EIF2AK4 RPS11 ETFA NCAPG RBFOX2 FLNA BIRC5 RIPOR1 CLIC4 SRP68 AGRN NFKB2 OGDH PROSER2 HBA2 ZNF527 FAM111A PCNA PSMC1 LZTS2 ADH5 OAT SUCLG1 MGST3 ALDH2 LARP4 PCBP2 HNRNPM APOBEC3C PSMA7 CBX1 KIFC3 RPL7L1 MROH2A APOA1 CDK11A CSTF2 CALML3 LGALS1 EIF2AK2 IPO8 NEBL GPX3 NUP160 MT-CO2 FLOT1 SEC61G OR2T8 GPX1 UBE2Z ARF5 GSTO1 RCC2 SRSF3 TBCD RPS3A DPY30 LRRFIP2 EHD1 PRKAG1 SEC24D RSL1D1 CPNE3 RPLP1 MRPL50 HSPA8 CAPRIN1 TALDO1 PKD2L1 GNB2 RPL11 TUBA3D PYGL PPP2R2A HNRNPC LOC102724159 SEH1L SPOP ST13 DNAJB2 SERPINC1 YARS1 CD55 DDX1 SSR1 DOCK4 HLA-B UGDH YWHAB POLR2H CD2AP H2AJ MTHFD1L TRMT112 TM4SF1 CORO7 KRT14 RPL23A ELOC MRPL3 MLEC RPS12 RAD21 RFC4 RPN1 NDUFB5 DNAJC9 TSPOAP1 GNG12 RPS20 PFKL MRPS17 WDR74 STXBP2 RPL8 ARL6IP5 CCDC59 CDC42 ARG1 SPIN3 CFAP20DC RPS4X DPM1 VCP SPIN4 MAP3K20 RPL10A MTHFD1 TPR RPS26 ILF2 HACD3 MRPL49 NUDC MRE11 CD44 PKP2 RAP1B FARSB CYLC1 SUCLG2 PRSS3 MTAP ATP1B1 GNAS DDX21 PSMD8 PPP1CC CCAR2 TPM2 BAG6 DHX38 PACSIN3 E2F7 URB2 PON2 POLD1 PSME3 MCM6 MRPL37 PRKD2 FAR1 TTC27 TGM2 PPIG ADAR RALA SLC38A1 G6PD PEPD TUBG1 GC NNMT PSMD11 PPIB F5 NPM3 LASP1 RPS23 CCDC136 KRT8 PNPO NEMF RIOX1 RPL7 CCT3 SCRIB SERPINF2 UBE2I FABP5 GPC1 GALE LSM5 NUDT21 HBG2 FZD2 PAICS CALCOCO2 SAMHD1 TSFM AP2A2 WDR1 TRA2A SAP18 CENPV SRPX SMC1A RPL28 JCHAIN YWHAQ PRKAR2A CDC37 CAT NOC4L MTCH2 TPM3 RPS28 PGAM5 RNMT ENAM MYG1 APOBEC3B C8A GNPNAT1 PLOD3 EIF3K HNRNPA1 DDX10 MOGS NEXN EIF3A CWC22 ACIN1 IMMT OGFR RPL31 CCT5 KRT9 LYZ ITIH2 REST EZR WARS1 RPL27 CHD1 GLIPR2 MVP CCT6A C8B FGB NT5C2 HSPB1 MTDH TMEM97 FIBP SDC4 FXR1 VPS28 DHCR24 IMPDH2 DCTN3 SRP72 KRT81 GSDMA EIF4G2 LIMA1 EIF5A EVA1A CTHRC1 SFPQ NKAPD1 TPD52 MYO6 SP100 PSMD7 RUVBL1 FLG WDR6 NASP HLA-C RBBP4 SFXN2 SEPTIN2 LONRF2 GDPGP1 MYEF2 GNAI3 MT-ND4L TSPAN7 ALOX12B ETHE1 LSM3 CAPNS1 COL9A1 PFN2 TUFM CNN3 WDR3 RAB14 PPP3CA COPB2 FADS1 RALB APEH CPSF7 PLIN3 PAN3 SEC11A DPM3 RSL24D1 EIF1AX CYP51A1 ANP32A ARHGDIA SPCS2 DEK DHX30 PSIP1 RPL30 UBLCP1 SEPTIN9 RHEB DNASE1L1 ROGDI RBM15 ATP5PB SVIL AK6 ARFGAP1 PFKM TAF15 SERPINA1 PLG FCF1 VWA3B CTNNB1 LARS1 RRM1 NOL10 TUBAL3 HIP1 ECH1 U2AF2 PCK2 EPB41L3 SPATA3 FARSA MRPL1 CS UTP15 GNAI1 RHOC TRAPPC4 SEC14L6 TARS1 HMGB1 SMPDL3B RSRC1 ARL1 CCN1 TCIRG1 DDX56 PEA15 TUBB6 RBM8A GLS UMPS ERH SSR3 API5 ATP5PD CARM1 GTPBP4 CEBPB RPSA CPSF4 RPL10 PPP6C RRP1B ABHD17A SKP1 SPRR2E NHP2 DIRAS2 SH2D3C CD59 EFCAB3 TIA1 PDCD6IP UBTF PSMB2 YWHAZ TNRC6B MPRIP PUF60 MYCBP ATP5MG KCNJ16 RAB10 NOL9 LIMCH1 EPB41L2 HOOK3 MRPL30 EIF4H SERPINB8 AP3S1 TTF2 PSMA5 GFAP PFN1 LEMD2 MYO18A RPL17 RAB1B RHOF UGP2 WDR26 GPI ACP1 NEK7 CLTA H3-3B PRPF38B SPRR4 MCM7 DECR1 BOP1 RPS7 BIRC2 HP1BP3 PRDX5 ALDH3A2 FHL1 ECM1 NT5DC2 ZCCHC17 WDR36 FMNL1 PSMB3 ACO1 TPM4 KNSTRN EMP3 SEPTIN10 RP9 PKN2 ACADM RPL34 RAC2 PSPC1 KRT17 RPS27L SRRT FAM184A RPS15A TPM1 PPL MFAP1 CASP8 GNB1 MYO1B CLTB PRKRA RPS13 EWSR1 QPCTL PURA ZFR OCIAD2 RPS5 SPANXC TKT TP53BP1 USP28 TSLIG3A ACOT7 MYADM SRSF10 PNPLA6 DCTN1 RRAS RBM28 BCLAF1 VIM ARF6 BLMH P3H1 MSN NUDCD2 KRT5 CAD DNM1 RPS10 SHROOM2 RPL22L1 COPS6 ZC3HAV1 PIP4K2C HMGB2 MICOS13 FREM1 CLNS1A APOA4 MUCL1 TIMP1 MPST PHGDH NKRF PDHA1 HDAC1 SBDS GLYR1 HTRA2 NXF1 RPS14 RRM2B ISG15 LANCL1 RPL21 MYO5B ESF1 PLEC NAP1L1 DDX17 CDH2 RAB34 GNB4 IRGM RPA1 CCDC88A STK25 NAGK NIP7 MYH10 COMT ACAA2 TMEM67 GSDME GPATCH4 VAT1 RPL32 NDUFA5 LSG1 CSNK2A1 PIGT DNAJC7 RTN4 RPS24 DHFR GSTP1 SEC61B LAMTOR4 NOL7 RFTN1 KRI1 ENO1 GALK1 GEMIN4 FERMT3 CA7 RNF2 CACYBP RELA NAPA LDHB KLK7 AFDN SSB TOM1 FASN CAND1 PRPSAP1 WDR12 LUC7L3 DDOST RPS16 LSM14A EIF3G PDHX MCM4 RPL5

Column: 12935_2022_Article_2591.nxml--Gene_names
Caption: performed RNA-seq analysis aimed at identifying differentially expressed genes upon Tspan7 knockdown (shTspan7#1 and shTspan7#**2**)  Eleven of 232 DEGs enriched in cancer metastasis-related GO processe (regulation of cell adhesion, GO:0,045,785)SIRPB1PIK3R6HAS2FN1TPM1FERMT1IL7RIGF2S100A10PODXLSDC4
Genes (11): FERMT1 IL7R IGF2 FN1 PODXL SIRPB1 SDC4 PIK3R6 TPM1 S100A10 HAS2
